Paper: PMC9434399
Source: Rummagene, which extracts columns of genes from supplementary tables. Genes are given as human symbols even where the study used another organism, and not in the table's order.

Column: Table_2.xlsx-Table_x0009_S2_Sig_down-regulated-SYMBOL
Caption: sharply contrasting gene expression signatures in PDPN+ and PDPN− GSCs ( Figure 2F ; **Supplementary Tables 2, 3**)  Click here for additional data file
Genes (923): AASS ABCD4 ABCG2 ABI1 ACADL ACADS ACADVL ACAN ACHE ACLY ACOX3 ACTA2 ACTMAP ADAM15 ADAM19 ADAMTS13 ADCY1 ADD2 ADGRB1 ADGRL1 ADH6 ADIPOQ ADRA2C AEBP1 AFAP1 AFDN AGRN AGTR1 AKAP3 AKAP8 AKR1C4 ALB ALG12 ALG9 AMELY AMH AMT ANAPC2 ANKMY1 ANO2 ANTKMT AOC1 AP1G2 AP2A2 AP3D1 APBA2 APBA3 APBB3 APC2 APOA4 APP ARC ARHGAP25 ARHGAP4 ARHGEF1 ARHGEF10 ARHGEF10L ARHGEF16 ARHGEF18 ARHGEF2 ARHGEF40 ARHGEF7 ARID5A ARVCF ASIC3 ASIC4 ASTN1 ATF7IP2 ATG2A ATP2B1 ATP4A ATP5F1D ATP6V0A1 ATP6V1B1 ATP7B ATPAF2 AVPR2 B9D2 BATF BCL2L10 BEAN1 BECN1 BID BLNK BRD4 BRF1 BRINP2 BRSK2 BTBD3 BTC BTN3A1 BTNL3 C1orf159 C5AR2 CA11 CABIN1 CACFD1 CACNA1G CACNB1 CACTIN CALCB CAMK1G CAPN3 CARD9 CASP10 CBY1 CC2D1A CCDC106 CCDC170 CCDC40 CCL13 CCND1 CCNO CCR7 CD22 CD33 CD38 CD53 CD79B CDC42EP4 CDH16 CDH2 CDHR2 CDK20 CDK5R1 CDK5RAP1 CDX1 CEBPA CEBPG CELA2B CEP170B CFAP45 CFAP74 CFD CGREF1 CHRD CIAO3 CIAPIN1 CIB2 CIC CIDEA CIRBP CLBA1 CLDN15 CLDN8 CLEC10A CLEC11A CLEC4A CLEC4E CLIP2 CLPB CLSTN3 CNDP2 CNMD CNN1 CNTNAP1 COA3 COL16A1 COL4A1 COL4A2 COMT CORO7 COX6A2 COX7A1 CPSF1 CRLF2 CRP CRYBB2 CRYBB3 CRYGC CSNK1G2 CSPG4 CST8 CTAG2 CTNNA3 CWC25 CX3CR1 CXCR5 CYFIP2 CYP11B1 CYP11B2 CYP26B1 CYP2B6 CYP3A4 CYP4F8 CYRIA CYTL1 DALRD3 DCAF1 DDR1 DDX11 DDX43 DDX49 DECR2 DEFA5 DENND2A DEPDC5 DGCR2 DGCR8 DHODH DHX30 DHX34 DIO2 DKKL1 DLC1 DLG4 DMP1 DMPK DMWD DNAH7 DNAH9 DNAI4 DNAJC15 DNAJC6 DNAL4 DNM1 DOCK3 DOCK6 DOK2 DOT1L DPP3 DUOX1 DUSP6 DVL2 DYNC2I1 DYRK1B DZANK1 EBF2 EFCAB6 EFHC1 EFS EHF EHHADH EIPR1 ELAVL3 ELL ELMO3 ELP5 EMILIN1 EN1 ENG ENO3 ENTPD6 ENTREP2 EPAS1 EPB41L1 EPCIP EPN2 EPO ERBB4 ERCC1 ERCC2 ERF ERMAP ERN2 ESS2 EYA2 EZH1 FABP2 FABP6 FAM107A FAM110D FAM131B FARP2 FBXO31 FBXO41 FBXO46 FBXO7 FCER1A FCGRT FGL1 FHIP2B FJX1 FKBP8 FLRT1 FLRT3 FLT4 FOLR3 FOXA1 FOXC2 FOXE1 FOXF1 FUT7 FZD8 GAA GABRA1 GABRD GADD45B GAK GAPDHS GARRE1 GAS2L1 GATA2 GATA4 GCDH GDF9 GDNF GGTLC1 GIPC1 GJB1 GKN1 GLP2R GMPR GNA11 GNAT1 GNG11 GNG7 GOLGA8A GOLGB1 GP1BA GPR135 GPR162 GPR31 GPRC5B GRAMD1C GRID2 GRIK5 GRIN2D GRM4 GRM5 GSDMB GTF2IRD1 GTPBP3 GYPA GYPC H2AC15 H2AC4 H2AC8 H2AJ H4C6 HAAO HACL2 HERC2 HES1 HEY2 HEYL HGD HIC2 HIP1R HLA-DMA HMGXB3 HNF1A HNF1B HOOK2 HOXA10 HOXA7 HOXB2 HOXB3 HOXB7 HOXB9 HOXC10 HOXC11 HOXC13 HOXC4 HOXD10 HOXD9 HP HPN HRH3 HSD17B11 HSF4 HSPB6 HSPBP1 HTR1F HTR3B HUNK IDUA IFFO1 IFITM1 IFNA7 IFT88 IGF1 IKZF2 IL10 IL12RB2 IL13RA2 IL22 IL27RA IL36A INHBC INHBE INPP5E INTS11 IQCK IRF8 ISG20 IST1 ISYNA1 ITGA10 ITGA5 ITGAL ITIH2 ITIH3 ITM2B ITM2C ITPKC JAG1 JARID2 JPH2 JRKL JUND KANK1 KANSL3 KAT2A KBTBD11 KBTBD2 KCNA10 KCNA4 KCNF1 KCNJ12 KCNJ15 KCNK15 KCNQ4 KCTD17 KDM6B KHSRP KIFC3 KLC2 KLF8 KLHDC4 KLHL22 KLHL25 KLK1 KLK6 KPLCE KRT10 KRT20 KRT32 KRT84 L3MBTL1 LAG3 LAMA5 LAMB2 LANCL2 LAT LAT2 LBX1 LCP1 LDLRAD4 LGALS2 LGI2 LILRB3 LIMD2 LMF1 LMTK1 LONP1 LPAR3 LPAR6 LRFN3 LRP1 LRP3 LRP6 LRRC14 LST1 LTB LTB4R LTB4R2 LUZP2 LUZP4 LY6D LYZL6 LZTR1 MACROH2A2 MAEA MAG MAGEA10 MAGEB3 MAGEB4 MAGEF1 MAGEH1 MAML1 MAMLD1 MAN2A2 MAN2C1 MAP1S MAP3K12 MAP3K8 MAP9 MAPK10 MAPK11 MAPK12 MAPK8IP3 MAPKAPK3 MAPKBP1 MARCO MARK4 MAST1 MBD3 MC1R MCAT MCM5 MDM4 MED13L MED16 MED24 MED25 MEF2C MEFV MEP1A METRN METTL22 MEX3C MFNG MGP MIER2 MKNK2 MLF2 MLLT11 MLXIPL MMP11 MMP19 MMP25 MNT MOGS MPP3 MPPED1 MPST MRC2 MST1 MST1R MSX2 MTMR3 MTSS2 MUC6 MYBBP1A MYBL2 MYF5 MYH7 MYO9B MZF1 NAA16 NAALADL1 NAGLU NALF2 NBEA NCKAP1L NCLN NDST1 NDUFA6 NDUFS7 NECAB2 NECTIN2 NEIL1 NEK11 NELFA NES NEU2 NFATC1 NFATC4 NFIX NHERF4 NHLH2 NINJ2 NISCH NKX2-5 NMB NMU NOP2 NOSIP NOTCH1 NOTCH3 NOTCH4 NOVA2 NPAS1 NPDC1 NPHS1 NPVF NR2F1 NR2F2 NR2F6 NR4A1 NRG2 NRIP3 NT5M NTHL1 NTN1 NTRK3 NXPE4 NXPH3 NYX OBSL1 OCEL1 OGFOD2 OGFR OLIG2 OR10H1 OR1A1 OR51E2 P2RX5 P3H4 PACS2 PARD6A PARP3 PARP8 PAX1 PAX2 PCCB PCDH1 PCDHGB6 PCDHGC3 PCOLCE2 PCP4 PCSK6 PCYT1B PDE1A PDE1B PDE4A PDGFRA PDYN PELP1 PES1 PFAS PGAM2 PGAP3 PGR PHKA1 PHKG1 PHLDB1 PHOX2B PHYHIP PIGQ PINLYP PISD PITX2 PITX3 PLA2G1B PLA2G2D PLA2G6 PLCH2 PLEK PLEKHG3 PLIN1 PLLP PLTP PLXNB2 PNLIP PNMA3 PNOC PNPLA6 PODXL POLD1 POMT2 POPDC2 POU2F3 POU4F3 PPFIBP2 PPP3CA PPY PRDM13 PROP1 PRPF31 PRPH PRR36 PRSS50 PSMD11 PSMD3 PTDSS2 PTGER1 PTGIR PTGIS PTH2R PTK6 PTPA PTPRA PTPRG PTPRN2 PTPRZ1 PWWP2A QTGAL RAB11FIP3 RABGGTA RANBP10 RAPGEFL1 RASGRP1 RASSF2 RB1 RBCK1 RBM10 RBP3 RBPJL REPIN1 REX1BD RGS12 RGS6 RHBDF1 RHCG RHOT2 RIGI RIMS2 RING1 RNF122 RNF2 ROBO3 ROS1 RPH3A RRP12 RRP7A RTEL1 RTN1 RUFY3 RUNX2 RYR1 S100A9 SAFB2 SAMD14 SAMM50 SAP25 SCGB2A2 SCGN SCN1B SCNN1D SELP SEMA3F SEMA5A SERPINB13 SERPINE2 SERPINI2 SF3A2 SFI1 SGCA SGCD SGSM2 SGSM3 SH2B2 SH3BP2 SH3GL1 SHANK1 SHC2 SHC3 SHH SIM2 SIN3B SIPA1L1 SIRT6 SLAMF8 SLC12A9 SLC17A7 SLC22A17 SLC22A7 SLC24A2 SLC25A37 SLC26A2 SLC28A1 SLC30A3 SLC35E2B SLC45A2 SLC4A4 SLC4A5 SLC5A5 SLC66A1 SLC66A2 SLC67A2 SLC6A13 SLC6A5 SLC7A10 SLC8A1 SLC8A2 SLIT1 SMARCD3 SMC6 SMIM2 SMYD5 SNAPC2 SNAPC4 SNRNP70 SNTG2 SOCS2 SOX12 SOX15 SOX4 SPAG6 SPAM1 SPATA2L SPG7 SPINK5 SPMAP2 SPRED2 SPRY1 SPRY2 SPTBN2 SSX3 SSX5 ST14 STATH SUCLA2 SULT1A2 SULT4A1 SUN1 SYDE1 SYMPK SYNGR3 SYNPO2L SYNRG SYT17 TACR1 TAS2R3 TBKBP1 TBL3 TBR1 TBX1 TBX2 TCAP TCF20 TCF3 TCN1 TCTN1 TCTN2 TDRD3 TEAD3 TEKT2 TERT TES TEX11 TFAP4 TFIP11 TGFB1I1 THBS3 THNSL2 THOC5 TIMM13 TJP1 TLX1 TM2D1 TM4SF1 TMEM161A TMEM231 TMEM59L TMEM8B TMEM94 TMPRSS5 TMUB2 TNFRSF13B TNFSF12 TNFSF14 TNNI2 TNS2 TOP3A TPCN1 TRAPPC11 TRAPPC12 TRAPPC14 TREX1 TRIB2 TRIM17 TRIM9 TRMT1 TRPV4 TRPV5 TRPV6 TSC1 TSNAXIP1 TTC28 TTC39A TTR TTYH1 TUB TUBB2B TUBG2 TWIST1 TYK2 TYMP TYR UBASH3A UBE2NL UBR4 UCKL1 UNC50 UNC5B URB1 USE1 USP12 UTP14C VIP VPREB1 VPS13C VPS16 VPS33B VPS4A VRTN VSIG4 VWA8 WAS WDR18 WDR37 WDR62 WHRN WIF1 WIZ WNT8B XAF1 XYLT1 YEATS2 YJU2 YJU2B YME1L1 ZAP70 ZBBX ZBTB17 ZBTB32 ZBTB7C ZCCHC14 ZFP36 ZHX2 ZMIZ2 ZMYND11 ZNF276 ZNF329 ZNF335 ZNF350 ZNF358 ZNF444 ZNF446 ZNF467 ZNF552 ZNF573 ZNF580 ZNF74 ZNF80 ZNF835 ZNF862 ZPBP ZSCAN18 ZYX

Column: Table_3.xlsx-Table_x0009_S3_Sig_up-regulated-SYMBOL
Caption: Click here for additional data file
Genes (875): AASDHPPT ABCC2 ABCD2 ABCD3 ABHD18 ABHD4 ABHD6 ABL2 ABRAXAS2 ABTB2 ACOT13 ACP1 ACSL1 ACYP1 ADAT1 ADD3 ADIPOR1 ADO ADORA2B AGL AGO1 AGO3 AGPAT1 AGPS AK2 AKIRIN1 AKT3 ALDH18A1 ALDH3A2 ALKBH1 AMBRA1 AMIGO2 AMOT ANGEL1 ANKRD7 ANP32B ANXA7 AP1AR AP3B1 APOBEC3F APOC1 APOLD1 APOO APOOL APPL2 ARB2A ARCN1 ARFGEF1 ARG2 ARHGAP19 ARHGAP45 ARHGAP5 ARIH1 ARL2BP ARL4D ARL6IP5 ARMC1 ARMCX1 ARNT ARPC1A ARPC1B ARSJ ARSL ASAP1 ASB8 ASF1A ASH2L ASPHD1 ASTN2 ATF1 ATF7IP ATG4A ATG5 ATP10D ATP5PB ATP6V1C1 ATP6V1D ATP6V1H ATP7A ATXN7 AVL9 AZGP1 B3GALNT1 B3GALT2 B3GNT2 BACE1 BAG2 BAMBI BCAS2 BCAS4 BCL7B BET1 BEX4 BFAR BICD1 BICRAL BMAL1 BMP2K BMS1 BRCC3 BRF2 BRWD1 BTRC BUB3 C10orf88 C1QL1 C1orf21 C2CD2 C5 CAP2 CAPN5 CAPRIN1 CASK CASP7 CAT CBR1 CCDC28A CCNA2 CCND3 CCNE2 CCNG1 CCNG2 CCNK CCPG1 CCSER2 CD2AP CDC14B CDC27 CDC6 CDCA3 CDCA8 CDIP1 CDK1 CDK18 CDK19 CDKAL1 CDKN3 CDV3 CEMIP2 CENPQ CEP55 CEP85 CEP97 CEPT1 CERS6 CFDP1 CGGBP1 CHAF1B CHIC2 CHMP1B CHPT1 CKLF CLGN CLP1 CLTA CMAS CNN3 CNNM2 CNOT9 COA1 COL5A2 COPA COPS3 CPEB3 CREB3 CREBL2 CREG1 CRK CRYZ CSNK2B CSRP2 CSTB CTBS CTH CUL2 CXCL3 CYB561 CYB5B CYB5R4 CYLD DAAM1 DAAM2 DAPK2 DARS2 DBP DCAF10 DCAF16 DCLRE1A DCLRE1B DCPH1 DCPS DCTN6 DDOST DDX19A DDX50 DENND4C DERL1 DGKB DGKG DHRS3 DIPK1A DIXDC1 DLAT DLD DLG1 DNAJA1 DNAJB4 DNTTIP2 DR1 DRD2 DUS4L DUSP11 DUSP2 DYNC1I1 DYRK3 EAF2 ECHS1 ECI2 EDC3 EFEMP1 EFHD1 EFNA5 EFNB2 EI24 EIF2AK3 EIF2B3 EIF3I EIF4EBP2 ELOVL1 ELOVL4 EMC2 ENOX2 ENPP4 ENSA ENTPD7 ENTREP3 ENY2 EPHX2 EPRS1 EPS8L2 ERC1 ERCC6L ERG28 ERLIN2 ERO1B ERP29 ETFA ETFDH EVI5 EXOC2 EXOC5 EXOSC4 EXOSC9 EXPH5 EXT1 EXT2 F2RL1 FADD FAF2 FAH FAM114A2 FAM149B1 FAM204A FAM20B FAM90A1 FANCF FAT4 FBN1 FBXO21 FBXO22 FECH FEM1B FEN1 FH FIG4 FIRRM FKBPL FN3KRP FNBP1L FOSL1 FOXN3 FOXO1 FRMD4B FUBP1 FUT4 FUT8 FXYD1 FXYD3 FZD4 FZD7 G3BP1 G3BP2 GALK1 GAN GAREM1 GDAP2 GDE1 GFOD1 GGCX GIN1 GJA1 GLCE GLO1 GLRB GLRX3 GNAI1 GNAI3 GNE GNG5 GOLGA4 GOSR2 GPD2 GPHN GPSM2 GPX3 GPX7 GSAP GSTM3 GTF2A1 GTF2B GTF2H1 GTF2H3 GULP1 H2BC5 HABP4 HADH HARS2 HAT1 HAX1 HBS1L HCCS HDAC1 HEATR1 HEBP1 HHAT HLCS HLF HLTF HMBOX1 HMMR HNRNPF HOXD3 HPRT1 HS2ST1 HSDL2 HSP90AB1 HSPA13 HSPA4L HSPA8 HYI IARS1 IARS2 ICAM3 ICMT IER5 IFI30 IFNGR1 IFT25 IFT27 IGBP1 IGFBP4 IL10RB ILRUN INPP1 INPP4B INTS14 INTS5 IPPK IQGAP2 IRAK4 IRF2 IRS1 IRX5 ITGA2 ITGB3BP ITGB8 JCAD KAT6B KCTD7 KDM1A KIAA1549L KIF11 KIF14 KIF18A KIF3B KIR2DL3 KITLG KLHDC8A KLHL3 KLHL9 KLRC4 LAMP3 LAMTOR3 LARP7 LDB2 LGALS3 LHFPL6 LIMD1 LIN7A LIN7C LNPEP LOX LRIF1 LRP12 LRP4 LRRC1 LRRC42 LRRC8D LSM2 LSM3 MAD2L1 MAGOH MAGT1 MAN1C1 MAN2A1 MANEA MAP3K20 MAP3K7 MAP7D3 MAPK1 MAPK8 MAPK9 MBNL3 MCAM MCM3AP MCTS1 MDH1 MED14 MED6 MED7 MED8 MED9 MEGF9 MELK MFAP2 MFAP3 MGAT4B MICU1 MINAR1 MIS18BP1 MMACHC MNMIP1 MOB1A MOCS1 MOCS2 MOSPD2 MPP1 MRPL13 MRPL17 MRPL18 MRPL22 MRPL49 MRPS15 MRPS16 MRPS17 MRPS18A MRPS18B MRPS18C MRPS33 MSH2 MSH3 MSL3 MTAP MTCP1 MTF2 MTX2 MXI1 MYCL MYO1C NAALAD2 NABP1 NAP1L3 NAPG NAT1 NCAPD2 NCBP1 NCOA4 NDNF NDUFAF1 NDUFAF4 NDUFAF7 NECAP2 NEDD4 NEIL3 NEK1 NEK7 NEU1 NFE2L3 NFYA NINL NIPAL3 NMD3 NMNAT2 NMT1 NOAZFP NOL3 NPAT NPL NPR3 NR1D2 NRAS NRBF2 NRCAM NRIP1 NRN1 NSD1 NUCB2 NUDT2 NUDT21 NUDT6 OARD1 OAZ3 OCRL OGFRL1 OPTN ORC3 OSBPL10 OXCT1 OXSM OXSR1 P4HB PANK3 PAPSS2 PARG PBLD PCBP1 PCDH7 PCMT1 PCTP PCYOX1 PCYT1A PDAP1 PDE4DIP PDK1 PDLIM5 PDP1 PDPN PEX2 PFDN2 PGD PHEX PHF3 PHLPP2 PHTF2 PI3 PI4K2A PIGC PIGP PIN4 PJA2 PKD2L2 PKN2 PLEKHA1 PLEKHB1 PLGRKT PLK2 PLPP1 PMCH PMVK PNPO PNRC1 POLH POLR2L PPA1 PPDPF PPIF PPIH PPIP5K2 PPP1CA PPP2R3B PPP2R5A PPP6R3 PRDX1 PRELID3B PRKAR2A PRKCQ PRKDC PROCR PRPF4 PRR5L PSD3 PSMA1 PSMA3 PSMA5 PSMB8 PSMC3 PSMD10 PSMD12 PSMG1 PTCD2 PTP4A1 PTTG1IP PUS7L RAB11FIP2 RAB29 RAB31 RAB40B RAB4A RAB8B RABGGTB RAD51C RAD54B RAG1 RAI14 RALB RALGAPB RANBP2 RAP2C RARS1 RASA2 RASL11B RBM15 RBM34 RCAN3 RCHY1 RCOR1 RDX REEP1 RETREG1 RFWD3 RGS17 RGS20 RHOBTB2 RIDA RIMS3 RIOK2 RIT1 RMND1 RND3 RNF121 RNF139 RNF141 RNF170 RNF32 RNGTT RNMT ROR1 RPAP2 RPAP3 RPF1 RPL11 RPL22 RPL28 RPL3 RPL31 RPL3L RPS14 RPS6 RPS6KA1 RPS6KC1 RRAGA RRAGD RRAS RRAS2 RRM1 RSF1 RTCA RTP4 S100A2 S1PR1 SAC3D1 SAV1 SAYSD1 SC5D SCAPER SCD SCPEP1 SCYL3 SDC1 SDHB SDHD SEC13 SEC23A SEC23IP SEL1L SELENOP SELENOT SEMA3A SENP2 SENP5 SERINC1 SERPINF1 SESN1 SEZ6L2 SGMS1 SH3BGR SH3BGRL SH3GLB1 SHMT1 SHOC2 SHQ1 SHTN1 SIRT5 SKA1 SLC1A5 SLC25A10 SLC25A6 SLC30A4 SLC31A1 SLC31A2 SLC35A2 SLC35A3 SLC35D2 SLC36A1 SLC38A4 SLCO5A1 SLITRK2 SMAD1 SMAP1 SMC2 SMG7 SMPD1 SMPDL3A SMYD3 SNIP1 SNRPC SNTA1 SNUPN SNX19 SNX7 SOAT1 SOD2 SOWAHC SP110 SPAST SPR SREK1IP1 SRPK1 SRSF4 SRSF8 SS18 SSR3 SSX2IP ST3GAL4 STARD5 STC2 STIL STIP1 STK17A STK17B STK3 STK38 STOM STOML2 STT3A STX5 STX7 SUB1 SVEP1 SWAP70 SYNE1 SYNE2 SZRD1 TAB2 TAF12 TAF9B TANK TARS1 TARS2 TAX1BP1 TBC1D22B TBCC TBL1XR1 TBPL1 TDP1 TESK2 TEX261 TFB1M TFDP1 TFDP2 THAP1 TIMM17A TIMM8B TIPRL TKT TLK1 TLR3 TMCC1 TMCO1 TMED5 TMEM106C TMEM135 TMEM14A TMEM185B TMEM242 TMEM50B TNFRSF1B TOLLIP TOR1A TOR1AIP1 TP53I3 TPD52 TPGS2 TRAK2 TRAPPC4 TRIM14 TRIM23 TRIM44 TRIM68 TRIP12 TRNAU1AP TSPAN1 TSPAN6 TSR1 TSR2 TTC3 TTI2 TUBB TWSG1 TXLNG TXN TXNL4B TXNRD1 UBE2C UBE2G2 UBE2J1 UBE2W UBR7 UCHL3 UEVLD ULK2 USP1 USP25 USP32 USP33 USP46 USP48 UTP11 UTP6 VAMP5 VAMP7 VCAN VGLL3 VLDLR VPS26A VTI1B WAPL WARS2 WASF2 WDR5B WFDC2 WIPI1 WTAP XPO7 YIPF5 YKT6 ZBED1 ZBED8 ZBTB18 ZC2HC1A ZDHHC13 ZFAND1 ZFAND3 ZMAT4 ZMYM1 ZNF106 ZNF132 ZNF136 ZNF148 ZNF189 ZNF281 ZNF365 ZNF391 ZNF41 ZNF451 ZNF557 ZNF589 ZNF593 ZNF669 ZNF701 ZNF75D ZNF783 ZNHIT3 ZNHIT6 ZZZ3
